Gene lists read by software from the paper's tables and supplementary files (Rummagene). Names were converted to human gene symbols, whatever the organism studied; row order is not kept.

Genes (10): ARF6, CYRIB, GNAI2, GRK6, HSPH1, IGSF8, LXN, NCK1, SLC39A10, TTR
Column: main.nxml--Genes
Caption: analysis (PCA) showed a large separation of the plasma and serum EV proteomes (Figure **3**)  Top 10 stably identified proteins in six serum-derived EV samplesARF6GNAI2HSPH1SLC39A10LXNFAM49BTTRNCK1IGSF8GRK6

Genes (23): CNP, FAS, GDI1, GNG7, GPM6A, HSP90AA1, HSPA8, HTT, LLGL1, MAPK1, MBP, NRGN, NSF, PSD2, RAB1B, REEP5, SLC44A1, SLC6A5, STXBP1, SYTL4, TGFB1, TMEM59L, YWHAH
Column: mmc10.xlsx-Supplementary_Table_S9-Supplementary_Table_S9_The_correlation_coefficient_and_p-value_of_brain_tissue-specific_proteins_in_plasma_EVs; mmc11.xlsx-Supplementary_Table_S10-Supplementary_Table_S10_The_correlation_coefficient_and_p-value_of_brain_tissue-specific_proteins_in_serum_EVs
Caption: p value < 0.001 in plasma EVs and serum EVs (Figures 4B and S6, **Tables S9**)  Table S9. The correlation coefficient and p-value of brain tissue-specific proteins in plasma EVs, related to Figures 3 and 4

Genes (1541): A1BG, A2M, AARS1, ABCA5, ABCB6, ABCC1, ABCC4, ABCC5, ABCG2, ABHD14B, ABHD17A, ABI1, ABI3, ACAT2, ACE, ACHE, ACKR1, ACLY, ACO1, ACP1, ACSL4, ACTBL2, ACTN1, ACTN4, ACTR2, ACTR3, ACVR1, ADAM10, ADAM15, ADAM17, ADCY6, ADD1, ADD2, ADD3, ADGRE3, ADGRG1, ADGRL2, ADGRL4, ADH5, ADSL, AEBP1, AFM, AGO2, AGT, AGTRAP, AHCY, AHNAK, AHSG, AIDA, AK1, AKAP19, AKR1A1, AKR1B1, ALAD, ALCAM, ALDH16A1, ALDH1A1, ALDH3B1, ALDH9A1, ALDOA, ALDOC, ALOX12, ALOX5AP, ALPL, AMBP, ANGPTL6, ANK1, ANKH, ANO6, ANPEP, ANTXR2, ANXA1, ANXA11, ANXA2, ANXA3, ANXA4, ANXA5, ANXA6, ANXA7, AOC3, AP1B1, AP1G1, AP1M1, AP1S2, AP2A1, AP2A2, AP2B1, AP2M1, AP2S1, APBB1IP, APCS, APEH, APMAP, APOA1, APOA2, APOA4, APOB, APOC1, APOC2, APOC3, APOC4, APOD, APOE, APOF, APOH, APOL1, APOL3, APOM, APPL1, APRT, AQP1, ARCN1, ARF4, ARF5, ARF6, ARG1, ARHGAP1, ARHGAP17, ARHGAP18, ARHGAP25, ARHGAP30, ARHGAP4, ARHGAP45, ARHGDIA, ARHGDIB, ARHGEF1, ARL1, ARL15, ARL6IP5, ARL8B, ARMC6, ARPC1B, ARPC2, ARPC3, ARPC4, ARPC5, ARPC5L, ARRB1, ARRB2, ARRDC1, ART4, ASS1, ATG9A, ATIC, ATL3, ATP11B, ATP11C, ATP1A1, ATP1B1, ATP1B3, ATP2A3, ATP2B1, ATP2B4, ATP2C1, ATP5F1A, ATP5F1B, ATP6AP1, ATP6AP2, ATP6V0A1, ATP6V0A2, ATP6V0D1, ATP6V1A, ATP6V1B2, ATP6V1E1, ATP6V1G1, ATP7A, ATP7B, ATP8A1, AZGP1, B2M, BAG5, BAIAP2, BASP1, BAX, BCAM, BCAP31, BIN2, BKGD, BLMH, BLVRA, BLVRB, BPGM, BRK1, BRME1, BROX, BSDC1, BSG, BST1, BST2, BTK, BTN3A1, BTN3A2, BTN3A3, C16orf54, C1QB, C1QC, C1R, C1S, C1orf198, C2, C2CD5, C3, C3AR1, C4A, C4B, C4BPA, C4BPB, C5AR1, C6, C8B, C8G, CA1, CA2, CA4, CAB39, CAB39L, CACNA2D1, CACYBP, CALCOCO1, CALCRL, CALHM5, CALR, CAMP, CAND1, CANX, CAP1, CAPN1, CAPN2, CAPN5, CAPNS1, CAPZA1, CAPZA2, CAPZB, CARHSP1, CARM1, CAST, CAT, CAV1, CAVIN2, CBR1, CCDC24, CCM2, CCM2L, CCNY, CCR7, CCRL2, CCS, CCT2, CCT3, CCT4, CCT5, CCT6A, CCT7, CCT8, CD101, CD109, CD14, CD151, CD177, CD2, CD200, CD22, CD226, CD244, CD247, CD28, CD300A, CD300LF, CD33, CD34, CD36, CD37, CD38, CD3D, CD3E, CD3G, CD4, CD40, CD40LG, CD44, CD46, CD47, CD48, CD5, CD53, CD55, CD58, CD59, CD5L, CD6, CD63, CD69, CD7, CD81, CD82, CD84, CD8A, CD9, CD93, CD99, CD99L2, CDC37, CDC42, CDC42BPB, CDC50A, CDH13, CDH5, CEACAM1, CEACAM8, CEMIP2, CETP, CFB, CFH, CFHR1, CFL1, CFP, CHIC2, CHMP1A, CHMP1B, CHMP2A, CHMP3, CHMP4A, CHMP4B, CHMP6, CHP1, CIB1, CISD2, CKAP5, CLC, CLCN3, CLCN7, CLDN3, CLDN5, CLDND1, CLEC12A, CLEC1B, CLEC4A, CLIC1, CLIC2, CLIC4, CLIC5, CLINT1, CLTA, CLTC, CLU, CMIP, CMPK1, CMTM3, CMTM5, CMTM6, CNDP2, CNN2, CNNM2, CNNM3, CNP, COLEC10, COLEC11, COMT, COPA, COPB2, COPS4, COPS5, COPS6, CORO1A, CORO1B, CORO1C, CORO7, COTL1, CP, CPB2, CPN1, CPNE1, CPNE2, CPNE3, CPPED1, CR1, CRIP2, CRKL, CRLF3, CRP, CRYBG3, CSK, CSRP1, CSTB, CTDSP1, CTNNA1, CTNNB1, CTNND1, CTTN, CUL3, CUL5, CX3CR1, CXCR1, CXCR2, CXCR4, CYB561A3, CYB5B, CYB5R1, CYB5R3, CYBA, CYBB, CYBRD1, CYFIP1, CYFIP2, CYRIB, CYSTM1, DAAM1, DAB2, DAG1, DAGLB, DAPP1, DARS1, DBNL, DCD, DCP2, DCTN2, DCXR, DDAH2, DDB1, DDI2, DDOST, DDX46, DEF6, DEFA5, DENND2D, DENND3, DENR, DEPDC5, DHRS7, DIAPH1, DIP2B, DLG1, DLST, DMRT2, DMTN, DNAH2, DNAJA1, DNAJA2, DNAJB1, DNAJB2, DNAJB4, DNAJC13, DNAJC5, DNAJC7, DNASE1L1, DNM1L, DNM2, DOC2B, DOCK10, DOCK11, DOCK2, DOCK5, DOCK8, DOCK9, DOK2, DOK3, DPP3, DPP4, DPYSL2, DSG1, DSTN, DUSP3, DYNC1H1, DYSF, ECE1, EEF1B2, EEF1D, EEF1G, EEF2, EFHD2, EFNB1, EFR3A, EHBP1L1, EHD1, EHD2, EHD3, EHD4, EIF2S1, EIF4A1, EIF4E, EIF5, EIF5A, ELMO1, ELOB, EMB, EMP3, ENDOD1, ENG, ENO1, ENPP4, ENTPD1, EPB41, EPB41L2, EPB41L3, EPB42, EPHB4, EPS15, EPS15L1, ERBIN, ERMAP, ERP44, ESAM, ESD, ESYT1, ESYT2, ETF1, ETFBKMT, EVA1B, EVI2B, EVL, EXOC4, EZR, F10, F11R, F12, F13A1, F2, F2RL3, F9, FABP4, FABP5, FAH, FAM177A1, FAM234A, FAM234B, FARP1, FAS, FBXL13, FBXL20, FCAR, FCER1G, FCGR1A, FCGR2A, FCGR2B, FCGR3A, FCGRT, FCN1, FCN2, FDPS, FERMT2, FERMT3, FGA, FGB, FGD5, FGG, FGR, FHL1, FKBP1A, FKBP3, FLII, FLNA, FLOT1, FLOT2, FMNL1, FN1, FN3K, FOLR2, FOXP2, FPR1, FPR2, FRMD8, FSCN1, FTH1, FUBP1, FYB1, FYN, G6PD, GAB1, GABARAPL2, GALK1, GANAB, GAPVD1, GART, GATD1, GBE1, GC, GCA, GCLM, GDI1, GDI2, GET3, GIMAP4, GIMAP5, GIMAP8, GLI4, GLIPR2, GLO1, GLOD4, GLRX, GMFG, GMPPB, GMPR, GNA11, GNA13, GNA15, GNAI1, GNAI2, GNAI3, GNAQ, GNAZ, GNB1, GNB2, GNB4, GNG10, GNG11, GNG12, GNG2, GNG5, GNG7, GOLGA3, GOLGA7, GOT1, GP1BA, GP1BB, GP5, GP9, GPI, GPKOW, GPLD1, GPM6A, GPRC5B, GPS1, GPSM3, GPX1, GPX4, GRAP2, GRB2, GRHPR, GRK5, GRK6, GSDMD, GSR, GSS, GSTO1, GSTP1, GTPBP2, GYG1, HABP2, HBA1, HBB, HBD, HBM, HCK, HDHD2, HEBP1, HEG1, HINT1, HINT3, HK3, HNRNPK, HP, HPCAL1, HPR, HPRT1, HPSE, HPX, HRG, HSD17B4, HSP90AA1, HSP90AB1, HSP90B1, HSPA12B, HSPA4, HSPA5, HSPA8, HSPB1, HSPH1, HTT, HVCN1, HYCC1, ICAM1, ICAM2, ICAM3, IDH1, IDH2, IFITM3, IGF1R, IGF2, IGF2R, IGFALS, IGSF3, IGSF6, IGSF8, IL16, IL17RA, ILK, IMPA1, INF2, INPP5A, INPP5D, INSR, IQGAP1, IQGAP2, IST1, ITCH, ITGA1, ITGA2, ITGA2B, ITGA3, ITGA4, ITGA5, ITGA6, ITGA9, ITGAL, ITGAM, ITGAV, ITGAX, ITGB1, ITGB1BP1, ITGB2, ITGB3, ITGB7, ITIH1, ITIH2, ITIH4, ITLN1, ITM2B, JAK1, JAK2, JAM2, JAM3, JCHAIN, JUP, KALRN, KCNAB2, KCNN4, KCTD12, KEL, KIAA0040, KIF2A, KIF5B, KLKB1, KNG1, KPNB1, KRAS, KRIT1, LAIR1, LAMP1, LAMP2, LAMTOR1, LAMTOR2, LAMTOR3, LAMTOR4, LAMTOR5, LANCL1, LANCL2, LAP3, LASP1, LAT, LBP, LBX2, LCK, LCN2, LCP1, LCP2, LDHA, LDHB, LEPROT, LGALS1, LGALS3, LGALS9, LGALSL, LHFPL2, LILRB2, LIME1, LIMS1, LIN7C, LLGL1, LMAN1, LMAN2, LMBRD2, LNPEP, LPA, LRG1, LRP1, LRP10, LRRC25, LRRC32, LRRC47, LRRC57, LRRC59, LRSAM1, LSP1, LSR, LST1, LTA4H, LTB4R, LXN, LY6G6F, LYN, LYPLA1, LYZ, M6PR, MAP2K3, MAPK1, MAPK3, MAPRE1, MAPRE2, MARCHF2, MARCHF8, MARCKS, MARCKSL1, MARK2, MASP1, MASP2, MBL2, MBLAC2, MBP, MBTPS2, MCAM, MCEMP1, MCTS1, MDH1, MEGF9, METAP1, MEX3A, MFGE8, MFSD1, MFSD2B, MFSD6, MGLL, MGP, MGST2, MIEF1, MIF, MINDY1, MINK1, MLEC, MME, MMP25, MMP9, MMRN1, MOB3C, MPDU1, MPIG6B, MPO, MPP1, MPP7, MPZL1, MRPS16, MS4A1, MSN, MSRA, MTAP, MTHFD1, MTM1, MTPN, MTSS1, MYADM, MYCT1, MYH11, MYH9, MYL6, MYLK, MYO1B, MYO1C, MYO1D, MYO1F, MYO1G, NAGK, NAP1L1, NAPA, NAPG, NAPRT, NARS1, NCAM1, NCAPH, NCK1, NCK2, NCKAP1, NCKAP1L, NCSTN, NDRG1, NECTIN1, NECTIN2, NEDD4L, NEDD8, NFAM1, NHERF1, NHERF2, NIBAN1, NIBAN2, NINJ1, NMRAL1, NOS3, NOTCH1, NOTCH4, NPEPPS, NPTN, NRAS, NRGN, NRP1, NSF, NSRP1, NT5E, NUDC, NUMA1, NUMB, OAS2, OIT3, OLA1, ORM1, ORM2, OSTF1, OTUB1, OXSR1, P2RX1, P2RY1, P2RY12, P4HB, PA2G4, PACS1, PACSIN2, PAFAH1B1, PAFAH1B2, PAFAH1B3, PAG1, PAICS, PAK2, PALD1, PALM, PARK7, PARVB, PARVG, PCBP1, PCBP2, PCDH1, PCMT1, PCYOX1, PDAP1, PDCD10, PDCD6, PDCD6IP, PDE5A, PDIA3, PDIA6, PDLIM1, PEA15, PEAR1, PEBP1, PECAM1, PEF1, PEPD, PER1, PF4, PFAS, PFKL, PFKP, PGAM1, PGD, PGK1, PGLS, PGM1, PGM2, PI4K2A, PI4KA, PIGR, PIN1, PIP, PIP4K2A, PIP4P1, PITHD1, PITPNB, PKHD1L1, PKM, PLAUR, PLCB1, PLCB3, PLCB4, PLCD1, PLCG2, PLCL2, PLD1, PLEK, PLEKHF2, PLEKHO1, PLEKHO2, PLP2, PLPP3, PLS3, PLSCR1, PLSCR3, PLSCR4, PLTP, PLXDC2, PLXNA4, PLXNB2, PLXNB3, PLXNC1, PLXND1, PNP, PODXL, PON1, PON3, PPBP, PPCS, PPIA, PPIB, PPM1A, PPM1F, PPME1, PPP1CA, PPP1CB, PPP1CC, PPP1R18, PPP1R21, PPP1R7, PPP2R1A, PPP3CA, PPP3R1, PRDX1, PRDX2, PRDX5, PRDX6, PRKAA1, PRKACA, PRKACB, PRKAG1, PRKAR1A, PRKAR2A, PRKCB, PRKCD, PRKCH, PRMT5, PRNP, PROC, PROS1, PRPS1, PRSS3, PSD2, PSMA1, PSMA2, PSMA3, PSMA4, PSMA5, PSMA6, PSMA7, PSMB1, PSMB10, PSMB2, PSMB3, PSMB4, PSMB6, PSMB7, PSMB8, PSMB9, PSMC1, PSMC2, PSMD1, PSMD13, PSMD14, PSMD2, PSMD3, PSMD5, PSMD6, PSMD9, PSME1, PSME2, PTGES3, PTGFRN, PTK2B, PTP4A2, PTPA, PTPN11, PTPN23, PTPN6, PTPRA, PTPRB, PTPRC, PTPRCAP, PTPRE, PTPRG, PTPRJ, PTPRQ, PTTG1IP, PYGB, QARS1, RAB10, RAB11B, RAB12, RAB13, RAB14, RAB18, RAB1A, RAB1B, RAB21, RAB22A, RAB27A, RAB27B, RAB2A, RAB2B, RAB32, RAB34, RAB35, RAB37, RAB4A, RAB4B, RAB5A, RAB5B, RAB5C, RAB6A, RAB6B, RAB7A, RAB8A, RAB8B, RAB9A, RABEP1, RABIF, RAC1, RAC2, RACK1, RAD23A, RAD23B, RALA, RALB, RAN, RANBP1, RAP1A, RAP1GAP2, RAP2A, RAP2B, RAP2C, RASA2, RASA3, RASAL3, RASGRP2, RASIP1, RBP7, RBX1, RDH11, RDX, RECK, REEP5, RELL1, RFFL, RFTN1, RGS10, RGS14, RGS19, RHAG, RHBDF2, RHEB, RHOA, RHOB, RHOC, RHOF, RHOG, RIC8A, RIPOR1, RIPOR2, RIT1, RNF11, RNF123, RNH1, RNPEP, ROCK1, ROCK2, RP2, RPIA, RPL12, RPL13, RPL15, RPL18, RPL27A, RPL6, RPL7, RPL8, RPLP2, RPN1, RPS14, RPS15A, RPS25, RPS28, RPS3, RPS6KA3, RPS9, RPSA, RRAS, RRAS2, RSPRY1, RSU1, RTN3, RTN4, RUFY1, RUVBL1, RUVBL2, S100A10, S100A11, S100A12, S100A13, S100A4, S100A6, S100A8, S100A9, S100P, S1PR1, S1PR4, SAA4, SACM1L, SAR1A, SBF1, SCAMP1, SCAMP2, SCAMP3, SCAMP4, SCARB1, SCARB2, SCCPDH, SCRIB, SDCBP, SEC11A, SEC22B, SEC24C, SELENBP1, SELENOP, SELL, SELP, SELPLG, SEMA7A, SEPTIN11, SEPTIN2, SEPTIN6, SEPTIN7, SEPTIN9, SERINC1, SERINC3, SERINC5, SERPINA1, SERPINA3, SERPINB1, SERPINB11, SERPINB6, SERPINB9, SERPINC1, SERPIND1, SERPINF2, SERPING1, SFT2D2, SH3BGRL, SH3BGRL2, SH3BGRL3, SH3BP4, SH3GLB1, SH3GLB2, SHANK3, SIDT2, SIGLEC7, SIGLEC9, SIRPA, SIRPG, SIT1, SKAP1, SKAP2, SKP1, SLAMF6, SLC11A2, SLC12A2, SLC12A6, SLC12A7, SLC14A1, SLC16A1, SLC16A3, SLC16A7, SLC18B1, SLC1A4, SLC1A5, SLC22A23, SLC25A3, SLC29A1, SLC2A1, SLC2A3, SLC2A4, SLC30A1, SLC38A5, SLC39A10, SLC3A2, SLC40A1, SLC43A1, SLC43A3, SLC44A1, SLC44A2, SLC4A1, SLC4A2, SLC52A2, SLC6A4, SLC6A5, SLC6A6, SLC6A8, SLC7A1, SLC7A5, SLC9A1, SLC9A6, SLCO2A1, SLCO3A1, SLK, SMIM1, SNAP23, SNAP29, SNCA, SND1, SNTB1, SNX18, SNX2, SNX3, SNX9, SOD1, SP5, SPATA7, SPEN, SPN, SPP2, SPPL2A, SPRYD7, SPTA1, SPTAN1, SPTB, SPTBN1, SRC, SRGAP2, SRI, ST3GAL6, ST7L, STARD3NL, STAT1, STAT3, STEAP3, STIP1, STK10, STK24, STK25, STK26, STK33, STK38, STOM, STUB1, STX11, STX12, STX16, STX2, STX3, STX4, STX6, STX7, STX8, STXBP1, STXBP2, STXBP3, SUSD1, SUSD3, SVIP, SYK, SYNGR1, SYNGR2, SYPL1, SYTL4, TAGLN2, TALDO1, TAOK1, TAOK3, TBC1D10A, TBC1D10B, TBCA, TBCB, TBXA2R, TBXAS1, TC2N, TCIRG1, TCP1, TEK, TES, TESC, TF, TFG, TFRC, TGFB1, TGFB1I1, TGFBR2, TGFBRAP1, TGM2, THBD, THY1, TIMD4, TIMP1, TKT, TLN1, TLNRD1, TLR2, TM4SF1, TM9SF2, TM9SF4, TMBIM1, TMC6, TMC8, TMED10, TMED4, TMED7, TMEM109, TMEM123, TMEM167A, TMEM33, TMEM43, TMEM50B, TMEM59L, TMEM63A, TMEM63B, TMEM9, TMEM94, TMEM9B, TMT1A, TMX1, TMX3, TNFAIP2, TNFAIP8, TNIK, TNPO1, TOLLIP, TPCN1, TPD52L2, TPI1, TPM3, TPM4, TPP2, TRAF3IP3, TREML1, TRIM23, TRIM25, TRIM58, TRIP10, TRPC6, TRPV2, TRPV5, TSG101, TSN, TSPAN14, TSPAN15, TSPAN18, TSPAN2, TSPAN32, TSPAN33, TSPAN4, TSPAN9, TTC34, TTC7B, TTN, TTR, TTYH3, TUBA4A, TUBA8, TUBB, TUBB4B, TUT7, TWF2, TXN, TXNIP, TXNL1, TXNRD1, TYK2, TYMP, TYROBP, UBA1, UBA7, UBASH3B, UBE2K, UBE2L3, UBE2M, UBE2N, UBE2O, UBE2V1, UBQLN3, UBXN6, UGP2, UMAD1, UNC13D, UROD, USP14, USP5, USP8, VAMP3, VAMP7, VAMP8, VAPA, VASP, VAT1, VAV1, VCAM1, VCL, VCP, VDAC2, VDAC3, VNN2, VPS11, VPS13C, VPS16, VPS18, VPS25, VPS28, VPS33A, VPS35, VPS37C, VPS45, VPS4A, VPS4B, VPS8, VSIR, VTA1, VTI1A, VTI1B, VTN, VWF, WARS1, WAS, WASF2, WBP11, WBP2, WDFY1, WDR1, WDR44, WDR48, WIPF1, XIRP2, XK, XPO7, YARS1, YES1, YIPF6, YKT6, YTHDC2, YWHAB, YWHAE, YWHAG, YWHAH, YWHAQ, YWHAZ, ZAP70, ZC3HAV1, ZDHHC18, ZDHHC2, ZDHHC20, ZDHHC5, ZSWIM9, ZYX
Column: mmc6.xlsx-Supplementary_Table_S5-Supplementary_Table_S5_Correlation_coefficient_of_1573_proteins_in_plasma_EV; mmc7.xlsx-Supplementary_Table_S6-Supplementary_Table_S6_The_p-value_of_the_correlation_coefficient_of_1573_proteins_in_plasma_EVs; mmc9.xlsx-Supplementary_Table_S8-Supplementary_Table_S8_The_p-value_of_the_correlation_coefficient_of_1573_proteins_in_serum_EVs; mmc8.xlsx-Supplementary_Table_S7-Supplementary_Table_S7_Correlation_coefficient_of_1573_proteins_in_serum_EVs
Caption: the protein-protein correlation matrix based on these EV proteins was generated (Figure S4 and **Tables S5**)  Table S5. Correlation coefficient of 1573 proteins in plasma EV, related to Figure 3

Genes (1550): A1BG, A2M, AARS1, ABCA5, ABCB6, ABCC1, ABCC4, ABCC5, ABCG2, ABHD14B, ABHD17A, ABI1, ABI3, ACAT2, ACE, ACHE, ACKR1, ACLY, ACO1, ACP1, ACSL4, ACTBL2, ACTN1, ACTN4, ACTR2, ACTR3, ACVR1, ADAM10, ADAM15, ADAM17, ADCY6, ADD1, ADD2, ADD3, ADGRE3, ADGRG1, ADGRL2, ADGRL4, ADH5, ADSL, AEBP1, AFM, AGO2, AGT, AGTRAP, AHCY, AHNAK, AHSG, AIDA, AK1, AKAP19, AKR1A1, AKR1B1, ALAD, ALCAM, ALDH16A1, ALDH1A1, ALDH3B1, ALDH9A1, ALDOA, ALDOC, ALOX12, ALOX5AP, ALPL, AMBP, ANGPTL6, ANK1, ANKH, ANO6, ANPEP, ANTXR2, ANXA1, ANXA11, ANXA2, ANXA3, ANXA4, ANXA5, ANXA6, ANXA7, AOC3, AP1B1, AP1G1, AP1M1, AP1S2, AP2A1, AP2A2, AP2B1, AP2M1, AP2S1, APBB1IP, APCS, APEH, APMAP, APOA1, APOA2, APOA4, APOB, APOC1, APOC2, APOC3, APOC4, APOD, APOE, APOF, APOH, APOL1, APOL3, APOM, APPL1, APRT, AQP1, ARCN1, ARF4, ARF5, ARF6, ARG1, ARHGAP1, ARHGAP17, ARHGAP18, ARHGAP25, ARHGAP30, ARHGAP4, ARHGAP45, ARHGDIA, ARHGDIB, ARHGEF1, ARL1, ARL15, ARL6IP5, ARL8B, ARMC6, ARPC1B, ARPC2, ARPC3, ARPC4, ARPC5, ARPC5L, ARRB1, ARRB2, ARRDC1, ART4, ASS1, ATG9A, ATIC, ATL3, ATP11B, ATP11C, ATP1A1, ATP1B1, ATP1B3, ATP2A3, ATP2B1, ATP2B4, ATP2C1, ATP5F1A, ATP5F1B, ATP6AP1, ATP6AP2, ATP6V0A1, ATP6V0A2, ATP6V0D1, ATP6V1A, ATP6V1B2, ATP6V1E1, ATP6V1G1, ATP7A, ATP7B, ATP8A1, AZGP1, B2M, BAG5, BAIAP2, BASP1, BAX, BCAM, BCAP31, BIN2, BKGD, BLMH, BLVRA, BLVRB, BPGM, BRK1, BRME1, BROX, BSDC1, BSG, BST1, BST2, BTK, BTN3A1, BTN3A2, BTN3A3, C16orf54, C1QB, C1QC, C1R, C1S, C1orf198, C2, C2CD5, C3, C3AR1, C4A, C4B, C4BPA, C4BPB, C5AR1, C6, C8B, C8G, CA1, CA2, CA4, CAB39, CAB39L, CACNA2D1, CACYBP, CALCOCO1, CALCRL, CALHM5, CALR, CAMP, CAND1, CANX, CAP1, CAPN1, CAPN2, CAPN5, CAPNS1, CAPZA1, CAPZA2, CAPZB, CARHSP1, CARM1, CAST, CAT, CAV1, CAVIN2, CBR1, CCDC24, CCM2, CCM2L, CCNY, CCR7, CCRL2, CCS, CCT2, CCT3, CCT4, CCT5, CCT6A, CCT7, CCT8, CD101, CD109, CD14, CD151, CD177, CD2, CD200, CD22, CD226, CD244, CD247, CD28, CD300A, CD300LF, CD33, CD34, CD36, CD37, CD38, CD3D, CD3E, CD3G, CD4, CD40, CD40LG, CD44, CD46, CD47, CD48, CD5, CD53, CD55, CD58, CD59, CD5L, CD6, CD63, CD69, CD7, CD81, CD82, CD84, CD8A, CD9, CD93, CD99, CD99L2, CDC37, CDC42, CDC42BPB, CDC50A, CDH13, CDH5, CEACAM1, CEACAM8, CEMIP2, CETP, CFB, CFH, CFHR1, CFL1, CFP, CHIC2, CHMP1A, CHMP1B, CHMP2A, CHMP3, CHMP4A, CHMP4B, CHMP6, CHP1, CIB1, CISD2, CKAP5, CLC, CLCN3, CLCN7, CLDN3, CLDN5, CLDND1, CLEC12A, CLEC1B, CLEC4A, CLIC1, CLIC2, CLIC4, CLIC5, CLINT1, CLTA, CLTC, CLU, CMIP, CMPK1, CMTM3, CMTM5, CMTM6, CNDP2, CNN2, CNNM2, CNNM3, CNP, COLEC10, COLEC11, COMT, COPA, COPB2, COPS4, COPS5, COPS6, CORO1A, CORO1B, CORO1C, CORO7, COTL1, CP, CPB2, CPN1, CPNE1, CPNE2, CPNE3, CPPED1, CR1, CRIP2, CRKL, CRLF3, CRP, CRYBG3, CSK, CSRP1, CSTB, CTDSP1, CTNNA1, CTNNB1, CTNND1, CTTN, CUL3, CUL5, CX3CR1, CXCR1, CXCR2, CXCR4, CYB561A3, CYB5B, CYB5R1, CYB5R3, CYBA, CYBB, CYBRD1, CYFIP1, CYFIP2, CYRIB, CYSTM1, DAAM1, DAB2, DAG1, DAGLB, DAPP1, DARS1, DBNL, DCD, DCP2, DCTN2, DCXR, DDAH2, DDB1, DDI2, DDOST, DDX46, DEF6, DEFA5, DENND2D, DENND3, DENR, DEPDC5, DHRS7, DIAPH1, DIP2B, DLG1, DLST, DMRT2, DMTN, DNAH2, DNAJA1, DNAJA2, DNAJB1, DNAJB2, DNAJB4, DNAJC13, DNAJC5, DNAJC7, DNASE1L1, DNM1L, DNM2, DOC2B, DOCK10, DOCK11, DOCK2, DOCK5, DOCK8, DOCK9, DOK2, DOK3, DPP3, DPP4, DPYSL2, DSG1, DSTN, DUSP3, DYNC1H1, DYSF, ECE1, EEF1B2, EEF1D, EEF1G, EEF2, EFHD2, EFNB1, EFR3A, EHBP1L1, EHD1, EHD2, EHD3, EHD4, EIF2S1, EIF4A1, EIF4E, EIF5, EIF5A, ELMO1, ELOB, EMB, EMP3, ENDOD1, ENG, ENO1, ENPP4, ENTPD1, EPB41, EPB41L2, EPB41L3, EPB42, EPHB4, EPS15, EPS15L1, ERBIN, ERMAP, ERP44, ESAM, ESD, ESYT1, ESYT2, ETF1, ETFBKMT, EVA1B, EVI2B, EVL, EXOC4, EZR, F10, F11R, F12, F13A1, F2, F2RL3, F9, FABP4, FABP5, FAH, FAM177A1, FAM234A, FAM234B, FARP1, FAS, FBXL13, FBXL20, FCAR, FCER1G, FCGR1A, FCGR2A, FCGR2B, FCGR3A, FCGRT, FCN1, FCN2, FDPS, FERMT2, FERMT3, FGA, FGB, FGD5, FGG, FGR, FHL1, FKBP1A, FKBP3, FLII, FLNA, FLOT1, FLOT2, FMNL1, FN1, FN3K, FOLR2, FOXP2, FPR1, FPR2, FRMD8, FSCN1, FTH1, FUBP1, FYB1, FYN, G6PD, GAB1, GABARAPL2, GALK1, GANAB, GAPVD1, GART, GATD1, GBE1, GC, GCA, GCLM, GDI1, GDI2, GET3, GIMAP4, GIMAP5, GIMAP8, GLI4, GLIPR2, GLO1, GLOD4, GLRX, GMFG, GMPPB, GMPR, GNA11, GNA13, GNA15, GNAI1, GNAI2, GNAI3, GNAQ, GNAZ, GNB1, GNB2, GNB4, GNG10, GNG11, GNG12, GNG2, GNG5, GNG7, GOLGA3, GOLGA7, GOT1, GP1BA, GP1BB, GP5, GP9, GPI, GPKOW, GPLD1, GPM6A, GPRC5B, GPS1, GPSM3, GPX1, GPX4, GRAP2, GRB2, GRHPR, GRK5, GRK6, GSDMD, GSR, GSS, GSTO1, GSTP1, GTPBP2, GYG1, HABP2, HBA1, HBB, HBD, HBM, HCK, HDHD2, HEBP1, HEG1, HFE, HINT1, HINT3, HK3, HLA-A, HLA-B, HLA-C, HLA-DPA1, HLA-DPB1, HLA-DRA, HLA-E, HLA-F, HNRNPK, HP, HPCAL1, HPR, HPRT1, HPSE, HPX, HRG, HSD17B4, HSP90AA1, HSP90AB1, HSP90B1, HSPA12B, HSPA4, HSPA5, HSPA8, HSPB1, HSPH1, HTT, HVCN1, HYCC1, ICAM1, ICAM2, ICAM3, IDH1, IDH2, IFITM3, IGF1R, IGF2, IGF2R, IGFALS, IGSF3, IGSF6, IGSF8, IL16, IL17RA, ILK, IMPA1, INF2, INPP5A, INPP5D, INSR, IQGAP1, IQGAP2, IST1, ITCH, ITGA1, ITGA2, ITGA2B, ITGA3, ITGA4, ITGA5, ITGA6, ITGA9, ITGAL, ITGAM, ITGAV, ITGAX, ITGB1, ITGB1BP1, ITGB2, ITGB3, ITGB7, ITIH1, ITIH2, ITIH4, ITLN1, ITM2B, JAK1, JAK2, JAM2, JAM3, JCHAIN, JUP, KALRN, KCNAB2, KCNN4, KCTD12, KEL, KIAA0040, KIF2A, KIF5B, KLKB1, KNG1, KPNB1, KRAS, KRIT1, LAIR1, LAMP1, LAMP2, LAMTOR1, LAMTOR2, LAMTOR3, LAMTOR4, LAMTOR5, LANCL1, LANCL2, LAP3, LASP1, LAT, LBP, LBX2, LCK, LCN2, LCP1, LCP2, LDHA, LDHB, LEPROT, LGALS1, LGALS3, LGALS9, LGALSL, LHFPL2, LILRB2, LIME1, LIMS1, LIN7C, LLGL1, LMAN1, LMAN2, LMBRD2, LNPEP, LPA, LRG1, LRP1, LRP10, LRRC25, LRRC32, LRRC47, LRRC57, LRRC59, LRSAM1, LSP1, LSR, LST1, LTA4H, LTB4R, LXN, LY6G6F, LYN, LYPLA1, LYZ, M6PR, MAP2K3, MAPK1, MAPK3, MAPRE1, MAPRE2, MARCHF2, MARCHF8, MARCKS, MARCKSL1, MARK2, MASP1, MASP2, MBL2, MBLAC2, MBP, MBTPS2, MCAM, MCEMP1, MCTS1, MDH1, MEGF9, METAP1, MEX3A, MFGE8, MFSD1, MFSD2B, MFSD6, MGLL, MGP, MGST2, MIEF1, MIF, MINDY1, MINK1, MLEC, MME, MMP25, MMP9, MMRN1, MOB3C, MPDU1, MPIG6B, MPO, MPP1, MPP7, MPZL1, MRPS16, MS4A1, MSN, MSRA, MTAP, MTHFD1, MTM1, MTPN, MTSS1, MYADM, MYCT1, MYH11, MYH9, MYL6, MYLK, MYO1B, MYO1C, MYO1D, MYO1F, MYO1G, NAGK, NAP1L1, NAPA, NAPG, NAPRT, NARS1, NCAM1, NCAPH, NCK1, NCK2, NCKAP1, NCKAP1L, NCSTN, NDRG1, NECTIN1, NECTIN2, NEDD4L, NEDD8, NFAM1, NHERF1, NHERF2, NIBAN1, NIBAN2, NINJ1, NMRAL1, NOS3, NOTCH1, NOTCH4, NPEPPS, NPTN, NRAS, NRGN, NRP1, NSF, NSRP1, NT5E, NUDC, NUMA1, NUMB, OAS2, OIT3, OLA1, ORM1, ORM2, OSTF1, OTUB1, OXSR1, P2RX1, P2RY1, P2RY12, P4HB, PA2G4, PACS1, PACSIN2, PAFAH1B1, PAFAH1B2, PAFAH1B3, PAG1, PAICS, PAK2, PALD1, PALM, PARK7, PARVB, PARVG, PCBP1, PCBP2, PCDH1, PCMT1, PCYOX1, PDAP1, PDCD10, PDCD6, PDCD6IP, PDE5A, PDIA3, PDIA6, PDLIM1, PEA15, PEAR1, PEBP1, PECAM1, PEF1, PEPD, PER1, PF4, PFAS, PFKL, PFKP, PGAM1, PGD, PGK1, PGLS, PGM1, PGM2, PI4K2A, PI4KA, PIGR, PIN1, PIP, PIP4K2A, PIP4P1, PITHD1, PITPNB, PKHD1L1, PKM, PLAUR, PLCB1, PLCB3, PLCB4, PLCD1, PLCG2, PLCL2, PLD1, PLEK, PLEKHF2, PLEKHO1, PLEKHO2, PLP2, PLPP3, PLS3, PLSCR1, PLSCR3, PLSCR4, PLTP, PLXDC2, PLXNA4, PLXNB2, PLXNB3, PLXNC1, PLXND1, PNP, PODXL, PON1, PON3, PPBP, PPCS, PPIA, PPIB, PPM1A, PPM1F, PPME1, PPP1CA, PPP1CB, PPP1CC, PPP1R18, PPP1R21, PPP1R7, PPP2R1A, PPP3CA, PPP3R1, PRDX1, PRDX2, PRDX5, PRDX6, PRKAA1, PRKACA, PRKACB, PRKAG1, PRKAR1A, PRKAR2A, PRKCB, PRKCD, PRKCH, PRMT5, PRNP, PROC, PROS1, PRPS1, PRSS3, PSD2, PSMA1, PSMA2, PSMA3, PSMA4, PSMA5, PSMA6, PSMA7, PSMB1, PSMB10, PSMB2, PSMB3, PSMB4, PSMB6, PSMB7, PSMB8, PSMB9, PSMC1, PSMC2, PSMD1, PSMD13, PSMD14, PSMD2, PSMD3, PSMD5, PSMD6, PSMD9, PSME1, PSME2, PTGES3, PTGFRN, PTK2B, PTP4A2, PTPA, PTPN11, PTPN23, PTPN6, PTPRA, PTPRB, PTPRC, PTPRCAP, PTPRE, PTPRG, PTPRJ, PTPRQ, PTTG1IP, PYGB, QARS1, RAB10, RAB11B, RAB12, RAB13, RAB14, RAB18, RAB1A, RAB1B, RAB21, RAB22A, RAB27A, RAB27B, RAB2A, RAB2B, RAB32, RAB34, RAB35, RAB37, RAB4A, RAB4B, RAB5A, RAB5B, RAB5C, RAB6A, RAB6B, RAB7A, RAB8A, RAB8B, RAB9A, RABEP1, RABIF, RAC1, RAC2, RACK1, RAD23A, RAD23B, RALA, RALB, RAN, RANBP1, RAP1A, RAP1GAP2, RAP2A, RAP2B, RAP2C, RASA2, RASA3, RASAL3, RASGRP2, RASIP1, RBP7, RBX1, RDH11, RDX, RECK, REEP5, RELL1, RFFL, RFTN1, RGS10, RGS14, RGS19, RHAG, RHBDF2, RHEB, RHOA, RHOB, RHOC, RHOF, RHOG, RIC8A, RIPOR1, RIPOR2, RIT1, RNF11, RNF123, RNH1, RNPEP, ROCK1, ROCK2, RP2, RPIA, RPL12, RPL13, RPL15, RPL18, RPL27A, RPL6, RPL7, RPL8, RPLP2, RPN1, RPS14, RPS15A, RPS25, RPS28, RPS3, RPS6KA3, RPS9, RPSA, RRAS, RRAS2, RSPRY1, RSU1, RTN3, RTN4, RUFY1, RUVBL1, RUVBL2, S100A10, S100A11, S100A12, S100A13, S100A4, S100A6, S100A8, S100A9, S100P, S1PR1, S1PR4, SAA4, SACM1L, SAR1A, SBF1, SCAMP1, SCAMP2, SCAMP3, SCAMP4, SCARB1, SCARB2, SCCPDH, SCRIB, SDCBP, SEC11A, SEC22B, SEC24C, SELENBP1, SELENOP, SELL, SELP, SELPLG, SEMA7A, SEPTIN11, SEPTIN2, SEPTIN6, SEPTIN7, SEPTIN9, SERINC1, SERINC3, SERINC5, SERPINA1, SERPINA3, SERPINB1, SERPINB11, SERPINB6, SERPINB9, SERPINC1, SERPIND1, SERPINF2, SERPING1, SFT2D2, SH3BGRL, SH3BGRL2, SH3BGRL3, SH3BP4, SH3GLB1, SH3GLB2, SHANK3, SIDT2, SIGLEC7, SIGLEC9, SIRPA, SIRPG, SIT1, SKAP1, SKAP2, SKP1, SLAMF6, SLC11A2, SLC12A2, SLC12A6, SLC12A7, SLC14A1, SLC16A1, SLC16A3, SLC16A7, SLC18B1, SLC1A4, SLC1A5, SLC22A23, SLC25A3, SLC29A1, SLC2A1, SLC2A3, SLC2A4, SLC30A1, SLC38A5, SLC39A10, SLC3A2, SLC40A1, SLC43A1, SLC43A3, SLC44A1, SLC44A2, SLC4A1, SLC4A2, SLC52A2, SLC6A4, SLC6A5, SLC6A6, SLC6A8, SLC7A1, SLC7A5, SLC9A1, SLC9A6, SLCO2A1, SLCO3A1, SLK, SMIM1, SNAP23, SNAP29, SNCA, SND1, SNTB1, SNX18, SNX2, SNX3, SNX9, SOD1, SP5, SPATA7, SPEN, SPN, SPP2, SPPL2A, SPRYD7, SPTA1, SPTAN1, SPTB, SPTBN1, SRC, SRGAP2, SRI, ST3GAL6, ST7L, STARD3NL, STAT1, STAT3, STEAP3, STIP1, STK10, STK24, STK25, STK26, STK33, STK38, STOM, STUB1, STX11, STX12, STX16, STX2, STX3, STX4, STX6, STX7, STX8, STXBP1, STXBP2, STXBP3, SUSD1, SUSD3, SVIP, SYK, SYNGR1, SYNGR2, SYPL1, SYTL4, TAGLN2, TALDO1, TAOK1, TAOK3, TBC1D10A, TBC1D10B, TBCA, TBCB, TBXA2R, TBXAS1, TC2N, TCIRG1, TCP1, TEK, TES, TESC, TF, TFG, TFRC, TGFB1, TGFB1I1, TGFBR2, TGFBRAP1, TGM2, THBD, THY1, TIMD4, TIMP1, TKT, TLN1, TLNRD1, TLR2, TM4SF1, TM9SF2, TM9SF4, TMBIM1, TMC6, TMC8, TMED10, TMED4, TMED7, TMEM109, TMEM123, TMEM167A, TMEM33, TMEM43, TMEM50B, TMEM59L, TMEM63A, TMEM63B, TMEM9, TMEM94, TMEM9B, TMT1A, TMX1, TMX3, TNFAIP2, TNFAIP8, TNIK, TNPO1, TOLLIP, TPCN1, TPD52L2, TPI1, TPM3, TPM4, TPP2, TRAF3IP3, TREML1, TRIM23, TRIM25, TRIM58, TRIP10, TRPC6, TRPV2, TRPV5, TSG101, TSN, TSPAN14, TSPAN15, TSPAN18, TSPAN2, TSPAN32, TSPAN33, TSPAN4, TSPAN9, TTC34, TTC7B, TTN, TTR, TTYH3, TUBA4A, TUBA8, TUBB, TUBB4B, TUT7, TWF2, TXN, TXNIP, TXNL1, TXNRD1, TYK2, TYMP, TYROBP, UBA1, UBA7, UBASH3B, UBE2K, UBE2L3, UBE2M, UBE2N, UBE2O, UBE2V1, UBQLN3, UBXN6, UGP2, UMAD1, UNC13D, UROD, USP14, USP5, USP8, VAMP3, VAMP7, VAMP8, VAPA, VASP, VAT1, VAV1, VCAM1, VCL, VCP, VDAC2, VDAC3, VNN2, VPS11, VPS13C, VPS16, VPS18, VPS25, VPS28, VPS33A, VPS35, VPS37C, VPS45, VPS4A, VPS4B, VPS8, VSIR, VTA1, VTI1A, VTI1B, VTN, VWF, WARS1, WAS, WASF2, WBP11, WBP2, WDFY1, WDR1, WDR44, WDR48, WIPF1, XIRP2, XK, XPO7, YARS1, YES1, YIPF6, YKT6, YTHDC2, YWHAB, YWHAE, YWHAG, YWHAH, YWHAQ, YWHAZ, ZAP70, ZC3HAV1, ZDHHC18, ZDHHC2, ZDHHC20, ZDHHC5, ZSWIM9, ZYX
Column: mmc4.xlsx-Supplementary_Table_S3-Unnamed_2
Caption: at technical triplicates, between plasma EV and serum EV (Figures S1 and S2 and **Table S3**)  Table S3. List of quantified EV proteins in all samples, related to Figure 3

Genes (168): ABCC1, ACTN1, ACTN2, ACTN4, ADAM10, ALB, ANXA1, ANXA10, ANXA11, ANXA2, ANXA3, ANXA4, ANXA5, ANXA6, ANXA7, APOA1, APOA2, APOA4, APOA5, APOB, APOBEC3C, APOBR, APOC1, APOC2, APOC3, APOC4, APOD, APOE, APOF, APOH, APOL1, APOL2, APOL3, APOM, APP, ARF6, ARRDC1, ATG9A, CAV1, CD14, CD151, CD37, CD47, CD53, CD55, CD59, CD5L, CD63, CD81, CD82, CD9, CHMP1B, CHMP3, CHMP4B, CHMP6, COL15A1, COL18A1, COL3A1, COL6A1, COL6A2, COL6A3, EGF, EHD1, EHD2, EHD3, EHD4, EPCAM, ERBB2, FGF1, FGF2, FLOT1, FLOT2, GAPDH, GNA11, GNA13, GNA14, GNAI2, GNAI3, GNAQ, GNAS, GNAZ, GYPA, HLA-A, HLA-B, HLA-C, HLA-DPB1, HSP90AB1, HSPA8, IFNG, IMMT, ITGA1, ITGA2, ITGA2B, ITGA3, ITGA4, ITGA5, ITGA6, ITGA9, ITGAL, ITGAM, ITGAV, ITGAX, ITGB1, ITGB2, ITGB3, ITGB5, ITGB6, ITGB7, KRT18, LAMP1, LAMP2, MFGE8, PECAM1, PLD1, PLD2, PRPH2, PTPRC, RHOA, ROM1, SDC4, SDCBP, SDCBP2, SHH, STAM, STAM2, TBC1D10A, TBC1D10B, TBC1D10C, TFR2, TGFB1, TGFB2, TOMM20, TSG101, TSPAN1, TSPAN10, TSPAN11, TSPAN12, TSPAN13, TSPAN14, TSPAN15, TSPAN16, TSPAN17, TSPAN18, TSPAN19, TSPAN2, TSPAN3, TSPAN31, TSPAN32, TSPAN33, TSPAN4, TSPAN5, TSPAN6, TSPAN7, TSPAN8, TSPAN9, UBAP1, UPK1A, UPK1B, VEGFA, VPS25, VPS28, VPS36, VPS37A, VPS37B, VPS37C, VPS37D, VPS4A, VPS4B
Column: mmc3.xlsx-Supplementary_Table_S2-Unnamed_1
Caption: 1D. The western blotting results were consistent with the proteomics results (Tables S1 and **S2**)  Table S2. Identification of EV and non-EV marker proteins in EVs from plasma and serum, related to Figures 1 and 2

Paper: PMC8941215
